Paper: PMC12266536
Source: Rummagene, which extracts columns of genes from supplementary tables. Genes are given as human symbols even where the study used another organism, and not in the table's order.

Column: mmc1.pdf-4-Serological_marker; mmc1.pdf-5-Serological_marker; mmc1.pdf-6-Serological_marker; mmc1.pdf-7-Serological_marker; mmc1.pdf-8-Serological_marker; and 18 more
Genes (14): CCL4 CXCL13 CCL8 CXCL10 IL6 C4A CCL17 MMP8 GDF15 MMP2 CRP TNFSF13B CCL13 TNFRSF1A

Column: mmc1.pdf-34-Unnamed_0; mmc1.pdf-35-Unnamed_0
Genes (16): PIK3CA TLR5 ACE IFNAR1 CD22 CD19 PDGFB TNFSF13B CCR1 TNFRSF13C CSF1R C3 C5 CXCL10 PRKCH SYK

Column: mmc2.xlsx-Sheet_11-Unnamed_3
Genes (56): GRIN2D PSMB8 NDUFB2 ISG15 BIRC3 PSME2 EGLN3 P4HTM QPRT GRIN3A PRKCH PSMB2 SLC25A4 CCR1 MAP3K10 CDK16 RPS6KB2 PDGFB PSMD5 NDUFA3 PSMD1 PRRT2 NFKB2 KCNG1 ACLY AKT3 CSF3R KCNJ2 NDUFV1 PSMB9 PSME1 DNMT3A NAT1 ABL1 ACVRL1 STK10 FPR2 PSMC4 PDCD1LG2 TLR5 ACE SCN3A TP53 MAP3K12 CD274 SYK GSK3A EPHB2 VKORC1 LAP3 CDK19 NR1D1 FGFR1 FCER1A LIG1 CXCL10
